Source: Rummagene, which extracts columns of genes from supplementary tables. Genes are given as human symbols even where the study used another organism, and not in the table's order.

Genes (7): ARHGAP22, COL11A2, DBH, EPS8L1, GNE, RBM46, TSPAN5
Column: 13104_2019_Article_4189.nxml--UCSC_refgene_name
Caption: In total, significant group differences were observed in **2**  10 CpG sites (FDR < 0.01) whose DNA methylation levels were significantly different between obese and non-obese groupCOL11A2ARHGAP22DBHEPS8L1GNETSPAN5RBM46

Paper: PMC6434834
